Gene lists read by software from the paper's tables and supplementary files (Rummagene). Names were converted to human gene symbols, whatever the organism studied; row order is not kept.

Genes (7): IGFBP2, CP, SGSM2, FETUB, LBP, MST1, COMP
Column: Table2.docx-0-Gene-symbol
Caption: Click here for additional data file

Genes (9): SGSM2, IGFBP2, FCN2, FETUB, MST1, COMP, GGH, CP, LBP
Column: Table1.docx-0-Gene-symbol
Caption: Click here for additional data file

Genes (11): COMP, SGSM2, ITIH3, IGFBP5, CP, FETUB, MST1, LBP, FCN2, GGH, IGFBP2
Column: fphar-13-930638.nxml--Gene_symbol
Caption: (Figure 3D). The detailed data of the upregulated and downregulated proteins are shown in **Table2**  The plasma exosomalDEPs before and after MZD treatmentIGFBP2ITIH3SGSM2CPFETUBIGHV2-26IGFBP5IGLV3-9MST1FCN2LBPCOMPGGH

Paper: PMC9462528
